Paper: PMC3178051
Source: Rummagene, which extracts columns of genes from supplementary tables. Genes are given as human symbols even where the study used another organism, and not in the table's order.

Column: v1.xml-Table_1-Unnamed_0
Genes (8): TUBB TUBA4A TUBA4B TUBA1A TUBD1 TUBG2 TUBA8 TUBB3
